Gene lists read by software from the paper's tables and supplementary files (Rummagene). Names were converted to human gene symbols, whatever the organism studied; row order is not kept.

Genes (13): ANKFY1 ATP10D CARS1 CCNB1IP1 DDIT3 DNAH9 DNAJB9 HERPUD1 HSPA5 MANF SLC30A1 TFRC TNRC6B
Column: v1.xml-Table_1-Gene_symbol

Paper: PMC4324359
